Paper: PMC11321603
Gene lists read by software from the paper's tables and supplementary files (Rummagene). Names were converted to human gene symbols, whatever the organism studied; row order is not kept.

Column: pas-48-1185.nxml-TABLE_2-Immunohistochemical_stain
Genes (10): NKX2-2 CD99 FLI1 ENO2 KIT CDX2 ANO1 WT1 PTPRC PMEL
